Paper: PMC6202093
Gene lists read by software from the paper's tables and supplementary files (Rummagene). Names were converted to human gene symbols, whatever the organism studied; row order is not kept.

Column: ijmm-42-06-3105.nxml--Gene
Caption: including ANGPTL4, STC2, CXCL10, SPAG4, CD27, matrix metallo-peptidase 9 (MMP9), and RUNX3, were constructed (**Table I**)  Information of the 44 signature genes in The Cancer Genome Atlas datasetC10orf99ADAMDEC1HS3ST2IL20RBSLC17A2LAG3SPAG4CD27SH2D1ASTC2MMP9ANGPTL4OSCARHHLA2RASD2NKG7INHBBCD96NOD2P2RX7PGFRASAL3ST8SIA4CDCA7CHSY3CXCL10CD6RUNX3SLC1A3CXCL9TRIM9SEMA5BPDGFRAADH1BG6PCKRT7TMEM30BFAM167ATFAP2ASLC13A3TMEM45BC1orf116SCNN1BATP6V1B1
Genes (44): TMEM45B, CHSY3, ADH1B, HHLA2, RUNX3, RASAL3, SLC1A3, TFAP2A, ANGPTL4, OSCAR, SH2D1A, SCNN1B, PDGFRA, SPAG4, P2RX7, MMP9, C1orf116, TRIM9, RASD2, CD27, IL20RB, NOD2, CDCA7, SLC17A2, ST8SIA4, CD96, STC2, CDC50B, GPR15LG, INHBB, NKG7, ATP6V1B1, KRT7, LAG3, SEMA5B, G6PC1, HS3ST2, CD6, PGF, CXCL9, SLC13A3, ADAMDEC1, FAM167A, CXCL10
